Gene lists read by software from the paper's tables and supplementary files (Rummagene). Names were converted to human gene symbols, whatever the organism studied; row order is not kept.

Genes (33): AKR1B1, SRSF10, LGR6, NPTX1, STK32B, CRIP1, SERP2, RENBP, HBEGF, VWCE, GPX3, ADGRG1, BMP2, CYP1B1, SHISAL1, MAPK13, LYL1, SULT1A3, TIMP4, RGS11, LDHA, EEPD1, ERRFI1, NQO1, RGS4, ABCC3, HSD17B14, BMF, NKD2, OXCT2, TBXAS1, TIPARP, LIF
Column: 1743-8977-9-1-S2.XLSX-Ostrava-Bartovice_10-Symbol
Caption: all 4 localities. A full list of deregulated genes is available as Additional file **2**  Additional file 2Complete list of significantly deregulated genes in HEL cells treated with 10, 30, and 60 μg/ml of organic extracts from PM2.5 collected in Ostrava-Bartovice, Ostrava-Poruba, Karvina, and Trebon. Each excel sheet contains list of deregulated transcripts detected from the comparison of gene expression profile of cells treated with an appropriate EOM (Table 1) and cells treated with DMSO. Transcripts with adjusted p-value > 0.05 and average expression < 4 were filtred out  Click here for file

Genes (230): TSHZ1, ARL4A, PPARG, DNAI2, SQSTM1, STX3, SLC4A11, OLR1, SP110, MKNK2, BMP2, SLC16A6, SNCA, PSEN2, TKT, JAG2, LAMA1, FBLN5, FBXL5, PLAU, MT1A, SDC4, BCR, MLPH, NKD2, GPR68, OGG1, ATP6V1B1, SLC6A8, MAPK13, ZCCHC14, ATP6V1C1, CHKA, LIF, ZMYND8, DIAPH3, CTNS, AMOT, CPA4, SLC26A6, GK, USP36, TNFRSF11B, GPX3, SOCS2, MGARP, DHX29, FAM43A, AGT, NCDN, DPY19L2, ARRB1, OCIAD2, IL18BP, DUSP3, TUBA1C, PAG1, SERP2, TFB1M, RGCC, TIPARP, TTC39C, CDKN2A, RENBP, TXNIP, OXCT2, PITX1, PTGS2, CEBPB, DGUOK, DNAJC12, VWCE, MMP3, POPDC3, CTC1, H4C14, PTGR1, CCDC68, COG5, ENPP2, TYSND1, CLCN7, ENO2, D2HGDH, GPRC5A, IL4R, TUBB, SULF1, TMEM51, CTSL, UTP25, CSRP1, PHYH, STK32B, DBNL, SLC6A15, PNCK, PCDH7, TRAF3IP2, MMP1, ACACB, UBE2C, GPNMB, HAGHL, DLL1, ANTXR1, AOX1, RRP12, KCNF1, FOXQ1, DNAJA4, ARHGEF28, ZFP91, RTN3, OSGIN1, WDR19, H2BC21, HSD17B14, TRA2B, RAB3IL1, ELOVL6, VEGFB, SLC7A2, TRIB1, PDPN, AKR1C4, HEXB, PER3, PAPPA, ACSL3, TUBA1A, ABCC3, PIGL, HTATIP2, CIART, TBXAS1, TBC1D8, DOCK11, LGR6, EEPD1, MMAB, MMP14, PHF11, PAICS, ETS2, CLDN23, ITGA10, SULT1A3, BRI3, C14orf93, KAZALD1, KCNS3, PLEKHO1, TFPI, STAT1, SRSF3, UAP1L1, OTUD5, ACTA2, CRIP1, ECHDC2, GREM1, RIPOR2, MMP10, PTPRE, CABYR, STAMBPL1, GABARAPL1, NQO1, ACAD11, BATF3, NPTX1, MTERF3, VWF, CD9, ARSG, WARS1, DDIT4L, RAB38, ADGRG1, ERRFI1, TUBB2A, DGCR8, ABCC4, GBGT1, SQOR, MGST1, SERPINB1, NCEH1, MGAT2, BMF, GALNT16, TXN, RGS20, PIR, HVCN1, MYLIP, ZUP1, ALAS1, KBTBD11, HSD17B2, PGBD5, TUBB6, SHISAL1, CYP1B1, GLRB, CDC25B, REV3L, CBX1, GNPDA1, RAPGEF1, MTSS1, ITPR3, SLC16A4, RBM4, CLN8, RIPOR3, HTR2B, MED22, ITGB5, RPUSD4, TMEM156, AKR1B10, SACK1D, APCDD1, PLA2G4C, TUBB2B, AKR1B1, IFI44, CYB5D1
Column: 1743-8977-9-1-S2.XLSX-Ostrava-Bartovice_30-Symbol

Genes (1704): ITGA10, HNRNPA1, PHYH, CDKL3, GNG2, THY1, RHOT1, TCTA, EDNRB, NNAT, TMEM38B, TSPAN9, ZRANB2, MCM10, DLL1, BCAT1, ATPSCKMT, ZNF250, INPP4B, KIFC2, GBF1, MAP3K4, LEMD2, CCDC68, SLC31A2, STAT1, PNMA3, PI4KB, UQCR10, ARL4C, PIGQ, DPH5, VEGFB, SHISA3, MT1A, PTPN12, ITPR3, BCL11A, CSTF2T, SYT1, PPHLN1, ACSL3, ALAS1, NSF, GAS7, RAB3IL1, INO80B, SLC25A25, HGS, CSDC2, FADS2, EHHADH, VGLL3, VWCE, TVP23B, PLEKHM2, BRAT1, PER3, KAZALD1, WAC, NR3C1, DYRK2, PPP1R15A, USP3, MED8, NAGPA, PGBD5, MCUR1, KBTBD11, HNMT, ANKRD16, TLE4, DEPTOR, HNRNPR, MIX23, LEF1, ATP6V1F, SLFN12, ATP6V1B1, NSMCE2, OTUD1, DDX39A, GDF15, CWF19L2, SLC5A6, CDK6, PRKD1, SRI, PPP1R18, BCAR3, MMP3, CLK3, SRGN, PSPH, PTGR1, DDX55, SULT1A3, PEX5, DENND2B, C1orf21, ZNF207, SLC25A13, HCCS, HOXA4, SRXN1, AURKB, LPIN1, GPRC5A, MLLT6, CTC1, ZNF438, SPSB3, ANTXR1, PGAM1, WBP2, PPP3CC, KLC1, CSNK2A1, FAIM2, RAPGEF4, ANKRD9, BRI3, CEP95, ARHGDIB, HSPA2, NSMAF, YWHAH, NR1D2, FAM156A, PHLDA1, SAMD9, ZC3H4, DTNA, RNF214, REV1, PMP22, DIXDC1, DDRGK1, MRRF, MAP3K7CL, RARS2, CITED4, SLFN11, TNK2, TRIM11, THRA, TUBA1B, BLCAP, SNRPA1, SNX8, POLR2H, ODC1, TIMP3, PRMT6, PPFIBP2, GBP1, YJU2B, CCBE1, HEXB, CYCS, JADE3, PDCL3, MRTFA, ENAH, TRPM4, SLC35A2, ELOVL6, S1PR3, CRIP1, PDIA5, PACSIN2, FBXW4, ALDH1A1, MPND, LDHA, TBC1D15, SAP18, MIMS1, AQP11, SPAG9, PPP2R2B, FBLN5, CPSF4, PBRM1, KLF12, ARL3, HAGHL, CLN3, DCAF6, FAXDC2, TUSC1, ZFAND2B, MSRA, HELZ, PROS1, ZMYND8, SBF1, COA6, TRAF3IP2, AXIN1, CNIH2, TGFBR2, COLGALT1, ZNF274, MRPL35, CALML4, SOD2, SLC25A15, UBR5, DACT3, NEU1, SDC4, ARHGEF28, RETREG2, UBE2C, FAM50B, DGUOK, EFR3A, SLC25A4, ABCA1, GRINA, SNRPN, CHMP1B, FYTTD1, FIGNL1, COL5A2, CLK1, RND2, TMEM45A, DDX10, DVL2, SULF1, CCDC86, CCNB1IP1, LRRC58, ZNF787, LRRC17, MOSMO, YY1, PIGN, TAX1BP1, GLI2, ZNF706, PPIC, COPB2, RAD51C, QDPR, RBBP8, BCL2, STX6, COMMD5, TSHZ1, GBP2, REXO1, DUSP5, NRSN2, SMARCAD1, CFB, EIF1, PDCD4, CPEB1, PWWP2A, CIART, THOC2, SYTL2, HAUS7, N4BP2L2, KCNF1, STOML2, PAPPA, TBC1D3G, MSANTD3, ADAM17, BCKDHA, ACACB, RNF44, CCDC18, DOCK1, LTBR, POR, RNF149, TRAM2, DNASE2, BMF, SMIM29, LHFPL2, MX2, KLF9, UBN1, POLR2L, IDNK, TYSND1, MRPS18B, TMEM62, NAMPT, PAIP2, ADGRG1, MTERF3, AGK, ZCCHC17, ADAMTS9, PARP9, HAPLN3, COPRS, AGO2, VCAM1, BUD13, RPP21, ATL2, DYNLL1, TPST2, GMEB1, SLC25A20, HSPA12A, NTAN1, ZNF581, SUB1, STXBP5, RGS20, TFPI, E2F5, PGD, TSLIG3A, SSBP3, NFIL3, ATP6V1G2, RHOJ, CACNA1C, TM2D2, CYB5R1, APAF1, CEBPB, TMEM192, PLEKHH3, ATXN2, ABCC3, IFRD2, HIBCH, IDH1, GID4, RPF2, PARP6, DNAJA3, BTG1, SCRIB, TTLL12, FKBP4, MLPH, ZNF239, WRN, LMCD1, SLC24A1, SMIM8, ZNF439, THEM4, ALPK2, TRIM55, WDR19, NSMF, ITGB5, AKIP1, WNK4, CLDN1, RBM14, OSBPL1A, STK17B, TMEM177, LIMS1, UTP18, SLC27A3, HOXC6, PGM5, LANCL1, GNPDA1, PIN4, GPATCH3, CALD1, TAC3, SLC3A2, PRPF38A, CCDC107, TTC39C, CPZ, PRDM10, GALNT16, ADGRL1, TMEM50B, SURF4, TEK, VCL, BMERB1, MGAT2, KCNE5, UPP1, TIMM23, RSU1, IGF2BP3, H4C14, ZNF25, ATP2C1, SQLE, GYG2, ZMYM2, FHL2, OSCP1, NTF3, PEX16, UACA, SH3BP5L, IKBKB, ANXA2, PARP1, GATAD1, TCN2, CISD1, SLC67A1, VBP1, SEC63, ALDH18A1, FZD4, RASL11A, FBXL5, LSM2, FGF2, PEX2, PJA1, CHN1, AP3M1, GK, VPS11, GPNMB, RAB11FIP5, CAV1, NTAQ1, SNX12, SNX1, NPTX1, NUDT11, KRIT1, TUBA1A, ENPP2, SLC7A2, KAT2A, PPP2R3B, HSPA9, MAFG, SFXN5, TUBA3D, TPGS2, PIP4K2A, GLMP, CDC42EP3, ATG5, PNCK, PLS3, HOXB4, ZSCAN18, CA11, TMEM116, TOP1MT, HBEGF, HEBP1, COL11A1, PLAU, IL27RA, THOP1, GAB2, FGL2, CTNS, GRAMD1A, PPP2R3A, NDRG3, PDS5A, NTNG1, CYB5D1, C1QL1, DNAJC15, AKAP8L, KRTCAP2, ZKSCAN7, CHKA, AMOT, RENBP, MYL6, SGCD, TUBB2A, DHRS7, PRR14, PAFAH1B1, SEC24B, ZNF333, MYO6, MMAB, ZNF653, YWHAB, TMED1, LZTS1, TK1, TMEM150A, ACAT2, ERAP2, OXA1L, CDKN1A, RUFY3, TPM1, ARL1, TRIM39, HOMER3, TSPYL1, PEA15, SYF2, RHBDF2, ROR1, CXXC5, FAM50A, MRPL36, TBXAS1, VPS45, OXTR, DENND1A, PRSS35, SERTAD1, SHROOM2, MLX, CACHD1, ZNF789, MN1, PIK3C2B, S100A4, B3GLCT, ATL1, DACT1, GBGT1, EXOG, CHPT1, MMP23B, NR2C2AP, MGARP, BLTP3B, RIPK2, SHANK3, OGFOD1, STX12, SLCO3A1, DPCD, NET1, RPS6KA5, SIRPA, DENND10, OPTN, BCL7C, PGP, IFRD1, H2AX, RARRES2, PRDX6, OVGP1, FZD7, ZNF524, KCNJ2, CTSL, METRNL, GSTM2, RTL8C, LIPT1, SLC30A5, ZNF544, TPRG1L, NCDN, LRRC49, ZBTB40, HMGCR, ZNF433, FKBP1A, TJP1, MEF2A, TSC22D3, ZNF594, IFFO1, ELOB, RRAGC, GGCX, ABCC4, DYRK1A, USP36, KCNH2, DNALI1, CBFA2T2, PHC3, POLE2, RBM4, TRMT61A, PROSER1, PIM3, HABP4, SLBP, MCOLN1, GOLM1, PIP4P1, SPATA6, CNIH3, ADPRM, PHKB, ARL16, FAM219B, DDX27, HK2, NDUFAF7, CALM1, DHPS, OSGIN1, ITGA2, CDK5R1, MSC, PLEKHO1, RRAS, STARD7, RAPGEF6, SWAP70, ATP6V0B, VPS8, ELMOD2, CD55, DGKQ, ATP6V1B2, SLC16A6, CSNK2A2, FSAF1, CRMP1, SNRNP25, PDE5A, ITPA, CCND2, TBC1D8, HSPH1, MAP3K2, TOX, OLR1, CEP41, MFF, ARIH1, ARMCX2, SERPINH1, APH1B, NBN, PHF11, DPP7, IFT57, SERP2, EIF2S2, C18orf54, RAMP1, D2HGDH, TXN, RTN3, ATG4A, HEATR1, EPHB3, RGCC, MMP14, SKP2, PLRG1, TTLL4, ZNF30, PLEKHA2, TAF1A, PIGC, GID8, ZNF408, ZNF451, RNF126, CYB561A3, TMTC1, GYPC, DLG4, ZNF358, TGFB3, EEPD1, CCDC146, EPB41L5, IFI35, UGP2, ALOX5AP, BLOC1S2, EIF2A, TRAK2, NEDD9, TFB1M, MAP4K2, ACSL1, SLC25A40, TAF6L, SCAP, PLIN2, OGG1, DIMT1, DKK1, WDR74, SNX21, FBXO4, NPHP3, MBP, RSL24D1, CSRP1, SRP54, PANX2, CENPT, PPTC7, GSTT1, SLC39A3, ELP6, ACTA2, LTV1, TUBA1C, MMP10, RAB26, CHCHD3, BBS7, TRIM5, TM7SF2, PIGS, FLAD1, PLCXD1, CAPNS1, KEAP1, GTPBP6, CDK20, RBM4B, WDR90, SNX16, FMO2, TBC1D8B, PPIL1, ANXA11, HERC5, RIPOR3, DPYSL2, ZNF407, HOXB3, SLC26A6, TMPO, PARVA, H3-3B, DCP1B, UBQLN1, BMP4, BABAM2, ACOX2, EFNB1, RUNX1T1, CAVIN2, CDC34, ALAD, PREPL, CHLSN, ZNF142, PRXL2C, ASF1A, CABLES1, UHRF1, DPH2, TPM2, SLCO2A1, MGLL, FOXQ1, AHDC1, ZNF277, AFG3L2, WBP11, CLCN7, AVL9, ENTREP3, CCNE1, PHF14, LIPA, LYST, ANPEP, MBD5, CRACD, RIDA, PLPPR4, CORO7, UVSSA, MYLIP, PAG1, AFAP1, TCF21, RIGI, LIN7A, MFHAS1, NFE2L3, MT1G, BOD1, CLDN14, SS18, WDSUB1, ZMYM4, AHCTF1, DAAM2, TKT, ACACA, FHOD3, YRDC, LZTS2, FNIP1, ATP6V1C1, SETD9, ARL2BP, CXCL16, ZFAND2A, TAGLN3, TBC1D16, CNOT6, SNX7, CREBRF, CREB3L2, DOCK11, PRCC, MT1E, APOL2, FMO4, ATF3, MCU, TMTC2, EPS15, ZNF205, HACD3, RHBDF1, LAMA1, CHCHD4, ETS2, EPHA4, SERPINB2, RPL22L1, ZNFX1, TOP2B, PLAAT4, ELL2, FLCN, PINX1, METTL23, ABHD2, EXTL2, DHX37, WDR27, SON, SEMA4B, SYNJ2, LITAF, ADA2, NOAZFP, NBPF3, CDO1, TESK1, ZFP91, BMP2K, SACK1D, DPF3, WEE1, ZMIZ1, SLC16A4, APOBEC3F, SH3BGRL, SLC25A43, MAGED1, IL4R, PLPP1, QSOX2, TESK2, SREBF1, BTBD6, GTF3C3, SLC6A8, WFDC3, DHX32, TCF12, INF2, ENOPH1, TRIM44, HSF2BP, TRIM6, RND3, HIVEP1, PKM, RMI1, POMT2, SLC46A3, XPO1, UNK, MGST1, SPTAN1, POSTN, NES, MANSC1, ZNF334, MFAP1, AASS, TAMM41, ALG14, PSMA2, TRIP4, RAB23, FANCE, CREG1, TIGD5, TUBB3, COL1A1, ZNF512, OCIAD2, DDIT4L, COASY, DNAJB9, LPAR6, IGFBP2, GFOD1, SYPL1, TRO, CRLF3, SLC16A14, RNGTT, FAR1, EWSR1, DIPK2A, PAPSS2, FBXO5, CDKN2C, LAMP2, LEPR, MRPL34, PRKCD, ITGB1BP1, CCDC28B, BNC2, PKP4, RAB38, TNFRSF10B, SCARA3, GSTM4, OSGIN2, STK32B, SAMD9L, BIVM, THG1L, AGT, OSTF1, MAP1A, PCNX1, TMEM204, MORF4L2, TMEM130, ADORA1, TOM1, NEDD4L, RNF112, HES4, FEM1B, PODN, POLR2A, RNF10, TRMT1, ALDOC, DDIT3, CRABP2, SLC7A7, MTMR3, NAV2, MED20, TUBB6, ZNF462, PTDSS2, CYFIP2, EIPR1, SRSF2, DHX9, TNFRSF11B, NOL8, POLR1C, NDUFAF4, HINFP, TCIM, COL3A1, ULK1, ADAMTS1, TIMELESS, LACTB, COL13A1, RABGGTB, PGM2L1, SHISAL1, QSOX1, EXOSC5, PCDH18, MTX3, ZNF143, KLHL3, MAB21L2, SPTLC2, HTATIP2, KYNU, FAM43A, PELI3, TIPARP, CCDC117, ITFG2, SRSF6, KCTD10, MANBA, DGCR8, LARP1B, DCTN3, GLRB, SMARCA2, PPP1R3C, CEP104, OSER1, PLCD1, GPR68, PRELID3A, TRIM4, ARRB1, MTUS1, NHLRC2, RIPOR2, SAP30L, ESPNL, SOCS1, BID, NAP1L5, C14orf93, TXNIP, CBR4, PDGFRB, HNRNPA0, PKIA, RPUSD4, MIDEAS, DCBLD2, CTXN1, RGS17, NCEH1, GALNT4, CHEK2, RDH5, MAP1LC3A, TSLIG2, EHBP1, IRF2BP2, FNTB, ABLIM1, CDH11, MRPS30, CTNNAL1, PAPSS1, MYH10, LPIN2, MRPS5, TNFSF4, TTC23, ANXA1, LMOD1, ST3GAL3, CAMK2D, UCK1, GLIPR2, STRIP1, ERCC5, PPAT, NKD2, ZC3H14, ACOT7, UAP1L1, BTN2A2, IRAK2, RARRES1, SYNGR1, PCBP4, CELSR3, NOB1, POLR3H, SMTN, FOXN2, HEMK2, ARSG, MSI2, UBR2, ARMCX5, EXOSC10, TNRC6A, ZCCHC24, DPYSL3, C14orf132, VAMP1, MMP1, FAM89A, GREM1, ENO2, AP1G1, WARS2, GAS6, GPER1, HMOX1, CDC14B, CTNNBIP1, ZNF598, SDHAF3, KLHL24, PEX11B, LRRN3, MSRB1, GNA13, ARHGAP24, GBA2, TNS1, SPATA7, ANAPC11, TBX2, EIF2B4, EYA4, PPAN, MARK3, TUBB2B, TSEN54, VAC14, TGIF1, TOLLIP, SLC8B1, FLNB, VWF, SNAPC3, PSMB9, PLAC9, JPT1, ARID5B, TP53INP2, DBNL, CDCP1, SUOX, RB1CC1, TRMT11, ACTG2, HLX, FEZ1, HNRNPK, FUBP1, CYB5D2, USP47, ARHGAP1, PDGFRL, CLDN23, WWC1, MAGED2, PPARD, CLTB, ARMCX3, CRBN, PELI2, PPP4R3A, HEY1, CEP43, ARL4A, F10, FERRY3, FAM91A1, STAU2, SCD, NICN1, RAD23A, SLC10A7, PCDH7, STING1, PGAM4, TRPT1, ANKRD35, RPP40, CD83, LSP1, CDKN2A, C21orf91, TUBB, BAALC, CD248, VAT1, GAL, GABARAPL1, ZRANB1, TRIB3, RIT1, RAB9A, FAM131A, FAM171A1, SLC2A1, PPP1CB, RFXAP, AKR1B1, PYROXD2, AVPI1, PCNX2, FAHD2A, FBN1, ZNF593, RNF31, RPIA, MLLT11, VPS37D, BTF3L4, CNN1, CDC42EP4, ETFB, DDR1, KATNAL2, METTL1, SSBP2, GSPT2, SVEP1, GSR, TEF, TTC4, GAS1, POPDC3, ANKRD13A, SRSF3, SIPA1L2, S100A10, OSBPL8, TRNP1, TMEM14B, LURAP1L, AP2A2, WASHC1, BMP2, ADAM15, CHRNB1, ALYREF, NOA1, HNRNPU, AP2M1, FOXN3, BAMBI, MT2A, DOCK5, SLC25A5, KDELR3, DUSP1, STC1, FBXO32, SKIC8, MACROH2A2, ECPAS, DHX36, PSME3IP1, TMEM156, SLC66A3, FBN2, NMT2, SPSB2, ATP6V1G1, EFHD2, HSPBAP1, PPFIA1, COPS6, COL4A5, RAB1A, RDH14, ZSWIM3, KLF11, MAPRE2, SQOR, CEP89, C18orf21, FBXO6, ING2, ID2, USP30, BIN1, MRPS2, IL7R, AK2, PAQR5, DENND4A, CHCHD7, INPP5J, ZDHHC14, STAT5A, C6orf136, DPY19L2, DUS3L, CHURC1, RCAN2, TPMT, NDC1, ZC3HAV1, MAPK1, ABR, DIRAS3, CSTF3, CNKSR3, RAB40B, DDX23, POLRMT, MGST2, MED6, EVA1A, GCLM, PSME3, ST7, GJA3, CCNG1, SCO1, TNFRSF6B, TENT5B, FBXW5, MSN, ATXN10, JOSD1, EDC3, WDR12, HSD17B14, B4GALT3, TMEM147, SERPINA3, SQSTM1, LDLR, CDR2L, PGA3, WDR75, LXN, ACP1, DPP4, MOV10, AIFM2, ACOX3, CAMKMT, EPM2AIP1, PODXL2, RFNG, UCHL3, ZNF616, C1orf198, SLC7A11, SVIL, ABCA8, ACVR1B, ANO4, MARS2, ENSA, NAT1, FKBP11, TFDP1, GLT8D2, CALCOCO1, TXNRD1, UTP25, CDK5RAP3, GTF2IRD1, DNAJC12, PITPNC1, EMILIN1, SMARCD2, DHX29, COX10, C1QTNF1, STK38, COL1A2, GSTO1, PDLIM1, ABL2, ATXN3, INTS11, RNASEL, UBE2N, ZNF74, MUTYH, RAPGEF1, GET1, MBIP, SPRY2, BAIAP2L1, ETFRF1, WDR44, LHFPL6, SAMD4A, SMAD3, MTIF2, SLC25A28, MCEE, COL14A1, FMO3, P2RX4, UNC93B1, KCNS3, PXMP2, PKNOX2, ATP6V0E2, APBA3, INPP1, ANXA6, ZCCHC14, KNSTRN, CYB5B, TMOD1, PLPP2, ARHGAP23, SEH1L, SLC38A10, FKBP14, NDN, NIPAL3, IER3, ABCB9, RRP12, STX4, CPA4, HNRNPA2B1, SNX30, APCDD1, RBP1, BCL7B, CD47, PHF1, MR1, IFT172, FILIP1L, CNNM3, GTF3C6, DNAJC22, DNAJC19, CCDC80, ZBED1, TICAM2, LIF, IFI44, AP5Z1, DHRSX, LSS, TRAFD1, SLC16A2, RIPOR1, HERC6, NHSL3, DPAGT1, EGFLAM, IL6, PUS7, PTGER2, ERBB2, CCN4, ABHD6, SRA1, LOXL1, WDR91, SLC25A26, BRPF3, NCOA6, LOXL4, MB21D2, UBIAD1, PAN2, UBE2D2, BNIP2, MSRB3, NOD1, HS1BP3, VPS26C, SMAD6, GTSE1, RHNO1, COPZ2, FBXO3, POLR3C, ARF3, STX3, EIF4EBP3, VAMP5, LYAR, ANKRD10, XKR8, RAB7B, SLC4A11, COPS7B, TMEM158, TRA2B, ATP2B4, ABCC5, SLC6A15, CRNKL1, TSPAN31, ZNF671, KIAA1217, SLC25A23, BCCIP, IFT27, HNRNPM, CSTB, HTRA2, POMZP3, DCAF16, ADO, HSD11B1, TRIM2, RMC1, PSMD10, LIAT1, ATP6V1A, NAE1, NR4A2, ABCB6, AEN, SCHIP1, HSPA1A, DNAAF10, ZDHHC16, EIF4A2, UBE2A, RAB8A, E2F7, BOK, ZNF436, HOXB8, KBTBD2, MEIS2, PDCD6IP, AKR1B10, SLC25A12, SPIRE1, TNS2, PTGS2, ZNF605, RGMA, TENT4B, SNRPD1, CDC25B, DYRK3, PRICKLE2, SOX15, RUFY1, MTSS1, TAF9B, LUZP1, SOCS2, C6orf89, ZP3, MAPK13, ARHGAP22, PIR, TAX1BP3, KDSR, VAMP4, RASL11B, PWWP2B, CLCN6, CFH, OPN3, IKBKE, DHCR24, ZNF746, KIF11, MADD, FAM117B, MXD4, CYP1B1, CXCL8, SERPINB1, AKR1C4, KLHL21, SLC25A38, CAPRIN2, BBS2, SMO, ID1, ARPP19, TTL, MT1X, CBLN3, CTIF, DMAP1, GLA, RFX5, UQCR11, TMBIM1, PDGFD, BCKDHB, SLC37A3, PLEKHO2, VRK2, MRPL42, CABYR, PPP1R12C, TALDO1, IL32, IRS2, CAVIN3, CYTH2, SH2D5, CYSTM1, SPNS1, SKP1, MLST8, ABHD17C, ZFP36, ZWINT, CMSS1, CLDN12, KIF20A, DOCK6, CASP7, MKNK2, GPC4, UBE2Q1, KAT8, PIGL, PGK1, DUSP3, WNT2, ARPC1A, LAYN, ACTN4, CEP83, PLD1, CSNK1E, PPARG, SETMAR, PHF3, LAMA4, CNOT1, PRPS2, NT5DC2, DHCR7, LONRF1, TRUB2, SP110, SRSF7, ZNF319, TFPI2, SRSF8, SLC26A11, CLN8, REV3L, LRRFIP2, PSMD9, CMTM8, GPR137B, NQO1, RAD23B, ZNF232, ACAD11, GOLPH3L, ANKRD12, GEM, RHOBTB3, LRWD1, WIPI1, WARS1, PAICS, PPP2CA, CEND1, TSPYL2, HTR2B, ITPRIP, EGLN2, GYS1, SCG2, NGRN, PRDM4, TRIM33, HVCN1, MRM3, PITPNM1, HDHD5, IGF2R, SGF29, INTS15, SNCA, NPC1, EPB41L2, NBPF10, CGRRF1, DBI, PTMS, DNAL4, ANO10, PLOD2, NME1, HSPA4, HPS1, JAG2, ANGPT1, STBD1, GRAMD2B, SLC35A4, COL4A6, CDK5RAP2, DHX30, CCNG2, PITPNB, OLFML3, SH3D19, L3HYPDH, ATP1B3, SLC4A7, MCUB, PLPP3, PALS1, TRIM24, PCBP1
Column: 1743-8977-9-1-S2.XLSX-Ostrava-Bartovice_60-Symbol

Genes (32): ADGRG1, ERRFI1, AKR1B1, RGS4, GPX3, LGR6, NQO1, HSD17B14, HVCN1, RGS11, SULT1A1, ECHDC2, STK32B, RENBP, BMF, ABCC4, PIR, BMP2, TBXAS1, CYP1B1, C14orf93, EEPD1, CFH, SHISAL1, TIPARP, CRIP1, NPTX1, MAPK13, LIF, NKD2, ABCC3, IL7R
Column: 1743-8977-9-1-S2.XLSX-Ostrava-Poruba_10-Symbol

Genes (134): ALAS1, SHISAL1, FAM43A, GPR68, OLR1, SLC16A6, TBC1D8, DPF3, CABYR, ENPP2, MAFG, RGS11, SOCS2, BMF, GABARAPL1, ARL4A, STX3, PTGS2, DNAJA4, IL18BP, HTATIP2, BMP2, FBLN5, AKR1B1, SLC16A14, SLC7A2, KBTBD11, VEGFB, BATF3, STAT5A, GPX3, CLN8, SERPINB1, ABCC4, SRSF3, JAG2, TTC39C, TUBA1A, SERP2, FUBP1, POPDC3, TJP1, TUBB6, TXNIP, TBXAS1, EEPD1, PAQR5, HSD17B14, PDLIM7, PTGR1, CYB5D1, GALNT16, ACTA2, ADGRG1, ANTXR1, SNCA, C14orf93, SDC4, NFATC4, SULF1, VWCE, IL4R, ETS2, AKR1B10, GSTO1, PAPPA, MMP1, VWF, NPTX1, MMP3, CSRP1, CHKA, OXCT2, ABCC3, ITPR3, RENBP, OGG1, KAZALD1, CYP1B1, SLC6A8, TUBB2B, AKR1C2, LGR6, KCNF1, LYL1, SQOR, NKD2, HAGHL, TUBB, P2RX4, RGCC, TIPARP, B3GLCT, TXN, CD9, HVCN1, NQO1, CRIP1, GBGT1, SLC6A15, TNFRSF11B, CTSL, PPP1R14A, ERRFI1, ARRB1, TKT, MMP10, MGST1, TOM1, GREM1, SPNS1, RAB38, OCIAD2, SLC26A6, PIR, FASTK, REV3L, STK32B, TUBA1C, HTR2B, ARHGAP23, AGT, MAPK13, PHYH, LIF, CTNS, SMARCA2, FOXQ1, PLAU, OSGIN1, FBXL5, SQSTM1, GK, NPR2
Column: 1743-8977-9-1-S2.XLSX-Ostrava-Poruba_30-Symbol

Genes (992): CREB3L2, PPP1R18, MSC, ZFP91, GINS3, DENND10, PPP2CA, KIFC1, TTC39C, TYSND1, TIPARP, APCDD1, SPSB2, CTNNBIP1, MOSMO, SMARCA2, PLAAT4, SOX15, SEMA4B, DYRK1A, ADIPOR2, PCNX1, CTSL, PANX2, LARP1, SERPINA3, SRSF8, DPY19L2, SLC5A6, RFNG, SLCO2A1, SRRT, VEGFB, NEU1, ERAP2, CDKN2A, ELOB, TICAM2, CSTB, DDRGK1, FEN1, TSPAN31, DGUOK, ZNF605, ADGRG1, NOL3, CREG1, NR2C2AP, ARMCX2, CDC42EP4, OIP5, DEPDC1, MAFG, TGFB3, FBXL5, BCL9, DHX29, SNX11, FOXN2, ATL1, ATPSCKMT, ALAS1, MLPH, PIGL, PMP22, SP110, HMGCR, USF2, CYB5D1, TMEM177, BIN1, NEDD9, RAMP1, VAT1, TOP2A, DCTPP1, SRXN1, SRGN, MAP3K4, TESK1, CDCA3, SLC16A2, FAM219B, PLAU, TNFRSF21, TAGLN3, BTBD6, BNC2, TMEM147, NPTX1, ANLN, SULF1, TNFAIP2, SRSF2, ZNF586, SQSTM1, DHRSX, GABARAPL1, SGCD, BRPF3, TMTC2, SLFN11, LONRF1, SRI, IL18BP, SRPX, CCNB2, ZMIZ1, MCM6, KCNF1, BCL2, GPER1, HSPA5, SLC25A40, ARL16, MSL3, ARHGEF28, OSBPL1A, MED8, FUBP1, CAMKMT, MN1, STC2, SLC16A14, MANBA, COLGALT1, TNFRSF11B, KDELR3, SLC25A12, LLGL1, STX4, IRS2, NUP42, TTC23, DLGAP5, RBP1, WDSUB1, CCDC68, UBE2C, POLR2L, RACGAP1, RAB8A, ARL4C, WFDC3, MORF4L2, CPZ, CAV1, ARL3, IFT172, LEF1, TMEM45A, SPRY2, ABCB6, TRIP13, SRP54, GSR, BCL7C, EPHA4, CISD1, RNF10, YWHAB, RBM4, FKBP14, NES, MRPL47, COA6, SULF2, SNX8, LDHA, CDC25B, ZCCHC14, SLC35A2, IKBKE, ZBTB40, GFOD1, RAB26, EGFLAM, MSN, POLA2, SLC25A13, OSGIN1, CACNA1H, PSEN2, ACSL3, LRRFIP2, PGK1, RRP12, IDNK, STX6, GAS1, AKR1C4, DHCR7, MT1G, CABLES1, NQO1, HEATR1, ETS2, DDIT4L, TAX1BP3, TNFRSF6B, GJA3, GBP2, EFHD2, UBE2D2, GGCX, WDR19, ATP6V1G2, ELMOD2, ID2, IL4R, TMEM192, GDF15, TIMM23, CDC45, GALT, ST6GAL1, FMO4, FAM91A1, CD9, CRELD2, ZSWIM8, FKBP11, PIN4, PNMA3, PIMREG, HERC5, SLC25A5, APOL2, SRSF6, CDC14B, PPTC7, NAMPT, AXIN1, TSPAN9, ZNF524, CRMP1, CD47, RND3, DBNL, PLEKHO1, PEX2, SERP2, E2F7, PCDH7, SQOR, MCM10, ADAT3, SLC38A10, MAP3K7, ANTXR1, PDCD4, DGLUCY, HBEGF, ZDHHC14, COL14A1, GPNMB, VWF, FAR1, TUBB6, MRTFA, TUBB4B, TTC17, NOAZFP, SLC35A4, DCAF5, STAU2, OSER1, DIAPH3, EPB41L2, GCLM, PXMP2, FLCN, SULT1A1, PANK1, RSU1, EHBP1, HOXB2, KIF2C, C22orf15, HSPBAP1, GFM1, MELK, CLCN7, MAD2L1, EXOG, FBXO3, HK2, APAF1, LIF, SLC66A3, TFPI2, FAM13B, INPP4B, HTR2B, SERTAD4, S100A10, MIDEAS, PCBP4, ADAM17, CRNKL1, IFT57, ACAD11, ALOX5AP, RASL11B, ASPM, BBS7, RHOJ, PITPNB, TJP1, WNT2, WBP2, GREM1, GNA13, KIF4A, KLHL21, EIF4A2, THOP1, TRIM6, PARVA, WARS1, NR1D2, AURKA, STC1, ARRB1, TRO, SNCA, HAGHL, LYL1, VAC14, IER3, ABCA1, PATL1, PELI2, DLL1, PACSIN2, ELP6, GORASP2, ENPP2, FBXO32, HES4, CYSTM1, POMT2, EIF2A, ABCC5, TXNIP, SHC4, DDX55, CALD1, TGIF1, DHX32, FOXQ1, IL32, WDR12, MB21D2, UAP1L1, DNAJA4, HSPA1A, ARHGAP33, MGARP, SON, KCTD10, XPO1, CDCA8, MGST1, PLIN2, ORC6, PAPPA, ZWINT, TPMT, CMTM8, MTUS1, MEF2A, MAPK13, KIF20A, PDCD6IP, NCOA6, TUBB2B, CFH, IFI44, ALDH18A1, TUBA1B, HSD11B1, ATP6V1A, CHN1, PPARG, RBM14, DCTN3, EIF1, POLR3H, SUSD2, TM7SF2, SYT1, NTAN1, HEBP1, UBE2N, CENPV, ABCC4, CIART, BCAR3, HTATIP2, COL13A1, ZNFX1, PAICS, ATP6V1C1, EEPD1, PHF1, P2RX4, LRRC17, SETMAR, AK5, AKR1B10, EPSTI1, PLOD2, BMF, LAMP2, RBM5, HS1BP3, ABCC3, DNAJC19, PLPP2, AQP11, MMAB, JADE3, HMOX1, BTF3L4, RAB40B, POLE2, CNKSR3, DKK1, SHANK3, CCNA2, AURKB, IGF2R, ZRANB1, TPM1, TTLL4, RARRES2, ARHGAP24, PELI3, ENO2, PJA1, KYNU, EFR3A, ADAMTS19, SZRD1, RBBP8, SPATA2, STING1, FBXO4, ARL2BP, CEBPB, PGM5, TUBB3, SACK1D, BIRC5, KCNS3, ZNF207, LXN, ADO, UTP25, PKMYT1, ZNF581, MCM3, CDK5RAP2, PAQR5, TUBA1A, C6orf136, ITFG2, ALDOC, ACACB, SLC24A1, TSPYL2, SCPEP1, NOL8, TAMM41, TMEM204, TKT, JAG2, HNRNPM, DNAJA3, MRPL34, VAMP1, HSD17B14, TMEM97, OSTM1, PSPH, CENPA, CPA4, SIPA1L2, FHOD3, KAZALD1, SLC30A5, PPP1R15A, PPP3CC, CORO7, CDKN2C, MTERF3, TMEM156, LAMA1, CEP55, TXNRD1, REV3L, BCCIP, NT5DC2, TIMP3, GYG2, LDLR, NTNG1, NECTIN3, SLC25A20, CDKL3, PSMA2, KLHL35, RNF121, DLG4, TNS1, PPIL1, ARMCX3, ID1, CHEK2, LRRC49, TSEN54, DIMT1, BLOC1S2, SOCS2, ZXDC, PRC1, CAPNS1, GBE1, TUSC1, NOA1, ITPR3, RASA2, IFI35, MMP10, GLT8D2, HSPA12A, ACTA2, KIFC2, MCUR1, UBE2G1, NOB1, B3GLCT, PDS5A, ARHGAP19, SLC7A2, EDC3, ARL4A, ACOX3, RND2, SGF29, GAB2, HMG20A, RB1CC1, UGP2, F10, MANSC1, ADA2, PODN, DGCR8, FAXDC2, C14orf93, NMT2, COL1A1, NKD2, MAGED1, GSDMB, NPR2, AKAP13, DPP4, UQCR10, GTF2IRD1, MT2A, PRELID3A, CHKB, RGS20, ACAT2, ANKRD10, FBN1, HPS1, NTN1, ALDH3B1, CEP89, NDC80, ZFP36, CXXC5, ABLIM1, DDIAS, CSNK2A2, SPAG9, CHKA, GSTM4, PRIMPOL, TMEM158, CALB2, SSBP3, UACA, RHOT1, AGK, POPDC3, INPP1, RRAGC, DHRS7, PFKFB4, RTN3, GRINA, PINX1, NSFL1C, GPR137B, PALS1, TFB1M, SNRPA1, TXN, MSANTD3, ARHGDIB, SGO2, DPF3, PWWP2B, ATP6V0B, PDGFRL, ATP1B3, TMX4, HNRNPA1, FAM50B, BMP2, SNX30, TBC1D8B, SLC10A7, MXD4, SH3D19, PWWP2A, ALG14, FKBP1A, D2HGDH, JADE1, GTPBP6, SERTAD1, TBXAS1, ZNF205, KEAP1, CCDC80, H1-10, CDO1, DCUN1D3, CCND2, PHF14, RAD23A, FMO2, SLC6A15, CCDC28B, PGBD5, TALDO1, TNK2, LZTS1, CRYBB2, RAPGEF4, OGA, TIMM21, MMP14, CDK5RAP3, GALNT16, FYTTD1, RWDD2A, GLRB, TOP1MT, TMEM38B, SRSF3, PCNX2, BAALC, MCUB, KCNJ2, PDLIM1, DIRAS3, ZP3, PGM2L1, HVCN1, LURAP1L, RAB3IL1, ATP6V1F, NCEH1, CXCL16, IL7R, PAG1, CTNS, LIAT1, ITGB1BP1, ENTREP3, ZDHHC7, SLC16A6, FBLN5, ZNF25, TUBB2A, ARSG, GNG2, RETREG2, RPUSD4, XKR8, PIR, TCF12, CTC1, ANXA2, GTSE1, SLC26A11, HSPH1, PTGR1, RMC1, SQLE, MARS2, CENPF, APH1B, AMDHD2, RASSF1, TRAF3IP2, KDSR, OLFML3, CKAP2, TENT5B, FMO3, SPIRE1, PRXL2C, DVL2, PSME3IP1, CCND3, ACOX2, PLPPR4, HNRNPR, AKR1B1, SAMD9, EXTL2, EWSR1, TP53INP2, RIPOR2, INO80B, SYNJ2, TRIM27, ZMYND8, IFIT2, STAT1, HEY1, SLC7A11, NPC1, SHISA3, ACSL1, PNCK, NTF3, TK1, CSRP1, CRABP2, UHRF1, PACS2, IRAK1, GSTO1, RAB38, ATP6V1B2, FAM43A, ZNF598, ANP32B, RMI1, SLC25A28, MCEE, SHROOM2, ME1, MGAT2, MMP3, EIF2S2, GATAD1, KBTBD11, DENND4A, PEPD, PLEKHA2, RIPOR3, THRA, MTSS1, CAVIN2, MT1X, PITPNC1, SHC3, CABYR, GRAMD2B, KAT2A, ABCB9, ZNF746, NUSAP1, LMNB1, MX2, TCTA, SH2D5, GBF1, LTBR, MAP3K2, RAPGEF1, GLA, MT1A, GPAT4, TPP1, TSHZ1, CALM1, GPX3, RNGTT, TEF, USP36, HEXB, HMMR, RABGGTB, HNMT, TROAP, UBE2T, SMIM29, CCNF, CEND1, FBXO5, CSTF3, SLC6A8, VWCE, EHD1, ZCCHC17, ZMYM2, TRIM55, DIPK2A, HABP4, MSI2, NUDT1, DNAJC12, GPR68, RENBP, PSMB9, SERPINB1, HOXB3, SBF1, SCO1, RHNO1, MASTL, CORO6, TRIM37, TRA2B, ANXA6, SAMD4A, NFATC4, TUBA3D, CLN3, STX3, FOXRED2, ATXN10, WDR75, TMEM119, CALML4, GINS2, TFPI, NHSL3, TUBA1C, DOCK11, PARP9, PTGS2, CYP27A1, RAD23B, RMI2, PGD, FGF2, ZNF512, ABHD6, CRIP1, TBX2, SAMD9L, DPP7, TESK2, METRNL, CNIH2, PPP2R3A, MSRB1, ITGB5, RAB9A, SUB1, KIF11, FAM89A, RIT1, EVA1A, COPB2, SMIM8, CLDN23, CPEB1, VPS8, TAF6L, PSME3, CD55, ALYREF, NAT1, CITED4, AGT, NAP1L5, STAT5A, RCBTB1, MMP1, PER3, PLEKHM2, SLC16A4, NDUFAF7, CCN4, ZMYM4, TNFSF4, GID4, ARL1, TCIM, C8orf34, DUSP3, SRA1, PUS7, LPIN2, SDC4, STK32B, CDKN1A, PACSIN3, GPC4, RAD51AP1, GYPC, TMPO, CYP1B1, FBXO46, SVIL, PPP2R3B, IARS2, MED20, ZNF451, SAP18, CHURC1, LGR6, TOM1, IL27RA, ITGA2, LPIN1, PHYH, PLD1, SHISAL1, DPYSL3, ELAC1, AMOT, CAVIN3, EIPR1, GK, CNOT1, RNF149, OLR1, ATG2B, GTF3C6, ADORA2B, UTP18, PARP6, GNPDA1, LOXL4, PIAS2, MT1E, CADM1, MCM5, GOLPH3L, ZWILCH, RDH5, CDCP1, FLYWCH1, DHCR24, NCAPG, PDIA5, PSMD9, RPIA, ARPC1A, AFAP1, ELOVL6, C21orf58, LRRC2, DPYSL2, H4C14, BRI3, ZNF616, CDC123, DYNLL1, AKR1C2, LRRC58, CASP7, CENPE, FAIM2, FBXO6, ARHGAP23, CHCHD7, OSGIN2, SNRNP25, RCOR2, POLR1C, TMEM130, FOXN3, DUSP5, VASN, CLN8, RUFY1, ZNF334
Column: 1743-8977-9-1-S2.XLSX-Ostrava-Poruba_60-Symbol

Paper: PMC3275518 (part 1 of 2)
